Paper: PMC5374036
Source: Rummagene, which extracts columns of genes from supplementary tables. Genes are given as human symbols even where the study used another organism, and not in the table's order.

Column: nihms847281.nxml--Gene
Caption: with previous observations that eQTLs are frequently found in GWAS loci, we found that **2**  Fifty five loci harbor eQTLs driven by the same variants as an association to at least one of seven diseasesWe find 77 instances of shared disease-eQTL effects in 55 loci (joint likelihood of shared association FDR < 5%)eQTL p 2PRKCZSLAMF7NHLH1RGS1SP140ANKRD55IL6STPCDHB13JAZF1ELMO1ZC2HC1APKIACD5METTL21BCDK2AP1ATP6V0A2GSDMAGSDMBORMDL3SLC9A8IL18R1GPR35ERAP2SHROOM1KIF3ARNASET2TNFSF15CUL2CISD1TUFMRARAETS2ICOSLGUBE2L3RPL3scaRNA5SKAP2TNFRSF14TPPPTNPO3ITGALNFAT5ZFP90OSER1FLNBIRF5NR1D1CD28CCR2UBASH3AKLLNCLEC2BSUOXRASGRP1CD226KEAP1CDC37LINC01424
Genes (56): IL6ST, ERAP2, ORMDL3, SHROOM1, TNPO3, RGS1, SLC9A8, ANKRD55, RPL3, CD226, SLAMF7, CDC37, ICOSLG, UBE2L3, GSDMA, KLLN, PKIA, RARA, CUL2, ELMO1, NHLH1, KEAP1, ZFP90, TNFRSF14, IRF5, ATP6V0A2, CCR2, FLNB, RASGRP1, PRKCZ, CDK2AP1, ETS2, CD5, RNASET2, TPPP, OSER1, JAZF1, CLEC2B, IL18R1, TNFSF15, PCDHB13, SUOX, ITGAL, CISD1, GSDMB, EEF1AKMT3, SP140, SKAP2, TUFM, NR1D1, NFAT5, UBASH3A, ZC2HC1A, CD28, GPR35, KIF3A
